Gene lists read by software from the paper's tables and supplementary files (Rummagene). Names were converted to human gene symbols, whatever the organism studied; row order is not kept.

Genes (7): VEGFD HGF LIF KITLG FGF2 EGF BDNF
Column: 41598_2025_Article_15314.nxml-Table_3-Unnamed_0

Genes (6): BDNF KITLG HGF LIF EGF VEGFD
Column: 41598_2025_Article_15314.nxml-Table_4-Unnamed_0; 41598_2025_Article_15314.nxml-Table_5-pg_ml

Paper: PMC12475005
